Paper: PMC8596812
Source: Rummagene, which extracts columns of genes from supplementary tables. Genes are given as human symbols even where the study used another organism, and not in the table's order.

Column: Table1.DOCX-0-Genes
Caption: Click here for additional data file
Genes (9): ALPL, CD9, CTSK, DUSP6, GAPDH, MMP9, OSCAR, RUNX2, SPI1
